Paper: PMC6981591
Gene lists read by software from the paper's tables and supplementary files (Rummagene). Names were converted to human gene symbols, whatever the organism studied; row order is not kept.

Column: ijms-21-00156.nxml--Gene_Symbol
Caption: provided evidence for a link between the CYP2D6 genotype and many neurodegenerative disorders [40,100,104]. **Table 5**  Metabolic role of enzymes for which the occurrence of gene variants, affecting enzyme activity, has been observed in MCS patientsCATCYP2C9 CYP2C19 CYP2D6GSTP1 GSTM1 GSTT1MTHFRMPONOS3OGG1PON1SOD2UGT1A1
Genes (8): CAT MPO MTHFR NOS3 OGG1 PON1 SOD2 UGT1A1
